Gene lists read by software from the paper's tables and supplementary files (Rummagene). Names were converted to human gene symbols, whatever the organism studied; row order is not kept.

Genes (9): IL7, CCL2, IL2, CXCL10, IL4, IL13, IL17A, IL6, IL10
Column: main.nxml--Cytokines
Caption: the systemic circulation resulting into shock like condition and ultimately causing multi organ failure. **Table 1**  Physiological role of various cytokines and their evidences reported in COVID-19IL-1βIL-2IL-6IL-4IL-10IL-7IL-12IL-13IL-17M-CSFG-CSFGM-CSFIP-10MCP-1TNF-αIFN-γ

Paper: PMC7831473
